Paper: PMC13519188
Gene lists read by software from the paper's tables and supplementary files (Rummagene). Names were converted to human gene symbols, whatever the organism studied; row order is not kept.

Column: sj-pdf-2-tam-10.1177_17588359261475672.pdf-0-Unnamed_0
Genes (21): RAD51 LIG3 AKT1 BAX BRCA2 XPC SRPK1 ERCC1 POLB RHOA GSTT1 CDKN1A PTPN13 GSS MLH1 XPA HMGB1 ERCC4 BRCA1 TP53 XRCC1

Column: sj-pdf-2-tam-10.1177_17588359261475672.pdf-0-Seminoma
Genes (14): BCL2 BAX MSH2 BRCA1 BRCA2 POLB XRCC1 XPC GSS RAD51 RHOA ERCC4 GSTT1 MLH1

Column: sj-pdf-2-tam-10.1177_17588359261475672.pdf-1-Unnamed_0
Genes (26): BRCA2 SRPK1 AKT1 HMGB1 BAX ERCC1 FAS POLB XPA RAD51 ERCC4 BRCA1 XPC XRCC1 POU5F1 CDKN1A LIG3 PTPN13 BCL2 BAK1 GSTT1 RHOA MSH2 MLH1 GSS TP53

Column: sj-pdf-2-tam-10.1177_17588359261475672.pdf-1-Non-seminoma_Mixed
Genes (15): RHOA MSH2 ERCC1 FAS XRCC1 BAX BAK1 BRCA1 BRCA2 RAD51 CDKN1A TP53 LIG3 GSTT1 MLH1
